Gene lists read by software from the paper's tables and supplementary files (Rummagene). Names were converted to human gene symbols, whatever the organism studied; row order is not kept.

Genes (10): MMP19 HAS2 GAPDH ATF4 PTX3 SCARB1 MMP2 CD44 MT-CO2 MMP9
Column: Table_1.DOCX-0-Gene
Caption: GAPDH as the reference gene. The primer sequences are shown in the Supplemental Table **1**  Click here for additional data file

Paper: PMC6249970
